Gene lists read by software from the paper's tables and supplementary files (Rummagene). Names were converted to human gene symbols, whatever the organism studied; row order is not kept.

Genes (16): GNB3, CACNA1C, ADRB2, CYP3A4, ABCB1, CYP3A5, SLC14A2, NPPA, PICALM, APCDD1, RYR3, POR, NUMA1, NOS1AP, ADRA1A, TANC2
Column: BCP-89-853-s002.xlsx-sup_table_2-dCCB_pharmacogenetic_variants_and_quality_metrics_for_the_UK_Biobank_participants_of_European_genetic_ancestry
Caption: inhibitors and other antihypertensives using the Read 2 codes and BNF codes (see Table **S1**)  Data S1. Supporting information  Click here for additional data file

Genes (5): APCDD1, RYR3, ADRA1A, CYP3A5, NUMA1
Column: BCP-89-853.nxml--Gene
Caption: We investigated **2**  Significant associations in our study and how they have found previously in the literatureNUMA1ADRA1AAPCDD1CYP3A5RYR3

Paper: PMC10091789
